Paper: PMC4598025
Source: Rummagene, which extracts columns of genes from supplementary tables. Genes are given as human symbols even where the study used another organism, and not in the table's order.

Column: pone.0139774.s003.xlsx-S2_Table-Unnamed_0
Caption: identified in sheep whey reported here, 606 were found to be from unique genes (**S2 Table**)  Proteins identified in sheep (from the current study) and cow milk whey (compiled from literature).(XLSX)  Click here for additional data file
Genes (599): PRCP, C1QTNF9, PLG, XYLT2, APOA1, C9, HSPA2, POFUT4, TOR1AIP2, SIAE, KRT10, PCYOX1, CCN1, SELENBP1, LMAN2, PROM2, AHCY, CREG1, SCPEP1, PCDHGB5, KRT85, SDS, PEPD, KRT17, PCBP1, DMBT1, NME1-NME2, PLBD2, GALNT3, PDIA3, XDH, CFHR3, HLA-A, RAB11B, VPREB1, SULF2, CFL1, FGFBP1, AOC3, LBP, NAAA, DAG1, ASRGL1, SDCBP, KRT83, KRT2, PCOLCE, TLL1, TMEM132A, PSMA5, HMGB1, YWHAQ, RALB, ARHGDIA, LCN2, PON1, HSPA8, PEBP1, RPLP2, CFH, LAMC1, ITGAL, RPS27L, ACO1, SDF4, HP, NT5E, HSP90B1, LALBA, CYRIB, CAPG, PRDX1, SERPINA5, DPP3, TTC17, LRRC57, PTX3, KRT31, C4B, PRDX6, JUP, APOA4, HSPA4, C1S, RHOC, MELTF, GLB1, SPP1, RAP1B, PRAMEF5, RHOA, PLOD2, CSN3, FUCA2, GDI2, CLEC3B, MLEC, PSPH, IGLL5, SERPINB3, LPO, KEL, AZU1, ITIH4, TKT, PGLYRP2, CRP, DSP, MASP1, PCDHGA10, CD36, SAA1, NUCLEOLIN, MAN1A1, H3-3A, SERPINF1, PSMB1, LUM, LNPEP, RAC1, MAN2B1, RNASE4, GANAB, UBQLN2, IFI27, CTSG, UXS1, PITPNA, GALNT5, TNFAIP6, RPS3, FBLN1, MANBA, GAS6, PFN1, HSPA9, TGFBR3, MYH9, CTSB, HPX, PROC, RAB1A, AGT, H4C15, B2M, PLIN3, ARF4, MDH1, PM20D1, CLEC2D, MDH2, ECM1, HBB, RDX, ERO1A, CP, RAB21, APOE, RAB7A, TINAGL1, RPL23A, ANPEP, HSPG2, CFHR2, PLOD1, IDH1, YBX3, IGFALS, JCHAIN, ADAM10, HBA1, NACA, QSOX2, PRDX4, RPLP1, FOLR1, DNAJB11, TXNDC5, BSCL2, RAB5A, NAGA, SERPINA10, PCDHB7, FCGBP, PRSS22, BPIFA2, DCHS1, MAML3, AHSG, APOB, ITGAM, PGK1, CUTA, LIFR, CSN1S1, PGLYRP1, RPS3A, BPIFB1, CALM1, C1QC, HSPA5, DDR1, RPLP0, TPI1, NAGLU, KCNJ18, PA2G4, ETF1, IGF2R, ALPL, A2M, NUCB1, HRG, PPP1R7, CANT1, HSPA1B, LAMB1, PSAP, ENPP2, AGRN, RAB11A, TUBA1B, P4HA1, GP2, SLC3A2, TMEM263, C7, CSN2, ST3GAL6, ATP6AP1, FGA, MUC20, LOC102723407, LRP2, ADIPOQ, CHRDL2, C1QBP, FAM20A, CST3, FABP3, C1R, CFD, CANX, PSMA8, ST13, ERAP2, GC, UBC, MPO, TSG101, YWHAB, SCGB2A2, MAMDC2, LAMA4, ARF1, SNAP23, SERPINB1, H1-3, MESD, LAP3, FGB, ABCG2, CPD, RAB5C, TIMP3, DHRS1, RPL12, PPIA, PTPRF, PPIB, PLXNB2, ATP5F1B, RAB5B, TPM3, CAPZB, KRT6C, STOM, CD81, PCDHGA2, FASN, RAB14, DSG2, CILP, TTR, ACTG1, GPX3, TGFB2, PCDHGB7, IGLL1, PCDHGB3, EHD4, ALDOA, FAM20C, LMAN1, CTSD, PIEZO1, HMGB2, KRT75, WARS1, TNFSF13, HSPA13, LCP1, HLA-B, GPI, NECTIN2, ALDH1A1, RAB2A, PRKCSH, FN1, QSOX1, LTF, ANGPTL4, DSG1, OAF, ITIH2, EEF1A1, PSME2, ST6GALNAC2, PTGDS, BTD, ENO1, RBP1, OS9, ST3GAL1, PDIA4, FAT2, UBQLN1, ATP6AP2, PSME1, ACY1, PGD, CPE, PPT1, ZNF469, SEMA3C, LOC100653049, C3, THBS4, BTN1A1, CLIC4, CD9, PCDH1, KRT3, LAMA5, GSTP1, NDST1, RAB18, HEXA, A1BG, FBP1, PCBP2, UBA1, COL6A3, NAPA, NOMO1, COL14A1, TPM2, ALDH7A1, TLN1, C5, ACSL3, YWHAZ, SEMA4A, EDEM2, PPIC, CDC42, RAB10, EIF3J, CYB5R3, RPS14, ARSA, CLU, RPL10A, PRG3, GLG1, PDCD6IP, ACTC1, EZR, ACTBL2, KRT7, GPLD1, RAP1A, C8A, CLSTN1, ANXA2, GCHFR, MAN2A2, CAB39, MINPP1, PCDHB14, H2AC7, SERPINB4, RPL31, RAB2B, RALA, HSP90AB1, KRT12, OLFM3, B4GALT1, MMP2, GLA, VCL, RAB1B, KRT19, EEF1G, PCDHGA3, TPD52L1, FUCA1, IST1, KLKB1, LAMA3, KRT77, LRP5, C6, SERPINA1, PHGDH, AZGP1, EEF1D, C8B, FGG, LEPR, CPB2, F2, GRN, USO1, ST14, CNDP2, H2AC6, HSP90AA1, KRT1, ERP29, YWHAE, NHLRC3, GOLGA4, ERAP1, TCN2, RRBP1, DNASE1L1, CAPZA2, TPP1, FDPS, PCDHB8, CACHD1, THBS1, C2, VTN, YBX1, FURIN, HEBP1, PITPNB, CAMP, PRTN3, CD14, NQO2, DNAJC3, LGALS3BP, HYOU1, PTGR1, PXDN, CKAP4, KRT5, GOLIM4, PPA1, PLIN2, GALM, ALB, SERPINF2, SPATA31A3, PDIA6, RPSA, TGFBI, SORT1, GDI1, CIB1, IDUA, CPQ, SPCS3, LTBP1, GSTM1, SIL1, PSAT1, PAEP, SMPD1, ITFG1, HPRT1, CFB, CAPZA1, SEMA7A, PCDHGA11, C4A, GSN, TAGLN2, APOF, F9, MASP2, KRT79, RO60, EEF2, PDXK, CPN2, PLD3, C1QB, CPXM1, B3GAT3, RAB6B, ABHD14B, SERPINC1, GNAI2, FAM3C, HINT1, GALNT1, CCT8, YWHAG, SEL1L, KNG1, TLR4, PRDX5, MFGE8, SOD3, KRTAP6-3, SCGB1D2, MUC1, CAP1, PCMT1, YKT6, CTH, CTNNA1, SERPING1, CALU, TXNDC12, RAB8A, GAPDH, CDH1, IGSF3, FLNB, UGP2, ASAH1, ACE, B4GALNT3, C1QTNF7, KRT14, GPD1L, LDHB, NEU1, ANGPT1, SHBG, KRT86, ECHDC1, HSPA1L, PROS1, LIPH, FAM114A1, LCAT, CALR, PABPC1, EIF3B, LAMC2, EPHB6, C4BPA, MSN, GBA1, GLOD4, C1QA, GNPTG, HPN, TF, NUCB2, TCN1, PCDHGC3, KRAS, AMBP, ITIH1, CPXM2, ITIH3, VAT1, RPL13, LPL, LGALS3, ANXA1, HHIPL2, RAC2, LAMB2, MAN2A1, ACSL1, PLTP, PIGR, FHL1, P4HB, H6PD, FLNA, PGM2, SELENOP, SFTPD, YARS1, RAB6A, PCDHGA8, MIA3, NID1, PAK2

Column: pone.0139774.s003.xlsx-S2_Table-Unnamed_1
Genes (778): ERAP1, SACS, KIF23, LDHB, MYH10, CENPE, CSN3, KDM5A, DHX57, PTHLH, GP2, FABP3, TP63, GCC1, UPF1, DHX34, UTRN, TIMP2, LENG8, CFAP43, LRRIQ1, CTSZ, ADAMTS7, LAMA1, CSN1S1, PPP1R13B, SCN2A, MELTF, CHD9, GM2A, CEP162, RPL7A, CTSF, PDIA4, IL1B, ARHGAP35, TRIB3, LPL, DNAH17, H3-3A, USP28, RAB1A, HP, HYOU1, LRRK1, PSMB1, LRRC7, PEBP1, GSAP, KIAA1217, MFAP1, ATRX, WRN, KMT2C, UBTFL1, CASP1, C7, FGF2, POLR1B, CP, CCN1, KIF2C, SERPING1, GPRC5B, PDLIM7, ARHGDIA, CSMD3, BGN, S100B, THOC2, ACTG1, PXK, NUCB2, PLEKHA7, PPARD, HYDIN, CNP, HSP90AB1, PURA, CLU, EPB41L5, SPP1, FBXO17, KIF18B, LRP1, POLQ, LVRN, DSP, DOCK5, A2ML1, PLEC, ABCB1, CFAP45, SPTBN5, MYO5C, CCDC18, IPO13, TRIML2, ENPP3, TACC2, CHL1, MAN2A2, GHRH, SDF4, DNAH5, OGG1, FAM81B, LDHC, KMT2A, C5, SPPL2A, SCUBE3, TNFRSF6B, SIL1, SAMD7, PRKCSH, PDE6H, PSAP, HEBP1, GOLGB1, KIF27, F9, PDE6B, POLR2A, AHSG, ZNF142, ANXA5, P4HB, RANBP2, MOK, CCDC158, TPM2, PLCB1, GDI1, CHD6, OSBP2, RET, SPAG17, FGA, PPFIA1, NAGA, DGKD, TDO2, A1BG, TRPC5, TOPAZ1, CNTFR, MIDEAS, HHIP, CAMP, VPS13D, CTNNA1, AGBL3, ITPR3, INS, RASGRF1, DPF2, UGP2, MYCBP2, IGF2, CD36, FARP1, YIPF3, DNAH10, GCC2, GLG1, INVS, SYNE2, ECHDC1, SDHA, HSPG2, HNRNPA2B1, POLR2B, RASAL2, PRKD3, CAP1, BCLAF3, NEK3, PLG, CDCA7, R3HDM1, CD5, TARS1, MINPP1, GANAB, CLEC3B, TALDO1, LAMB1, ANO1, MBL2, MIS18BP1, GLCE, LARP1, NFKB1, ADCY10, JCHAIN, CD163L1, KRT3, FAM13B, FAM184A, F11, THBS1, EML6, JAK1, SERPINC1, FBP1, DNAJB9, MECOM, APOH, MORF4L1, SAA1, DNAH3, GGT1, DAG1, TYK2, LPO, PLXNA4, ITIH4, CENPF, RAB28, OS9, GPI, CHPF2, TOP2A, TRPM1, IDS, EEF1E1, ZYX, LCAT, ECM1, TECPR2, B4GALT1, CALR, AMIGO3, KDM3A, ROCK1, DNAJC13, OXT, APOB, FBXO34, SPEF2, DLGAP4, CFD, FANCI, COL27A1, FUCA1, TNFRSF21, FGFBP1, REV3L, ALB, ZNF462, LRRCC1, ENO1, NCLN, LRP2, KDM2A, FGG, PPFIA3, C4A, AQR, USP34, LRG1, STAG1, CSF2, LDHA, SAMD9, PLBD2, SERPINF1, SCYL2, PIEZO1, ASAP1, TGFB1, FLNC, TOX4, FAT4, ZNF667, ACTN4, MSN, ACBD3, EFHD2, MFGE8, GAPDH, CPB2, HMGXB3, PROC, AKAP6, TNF, UPP1, MAPK7, STAP2, MOCS1, ABCB7, SETD2, ALPI, SPDL1, IL2, SIRPA, CEP350, CEP164, FGF1, MTMR6, ZEB2, SETBP1, CFH, ZDBF2, ENPP1, PIBF1, C2, DOCK3, SERPINF2, H2BC5, ODF2, CASK, LGMN, CD5L, ZNF668, TCN1, SHMT1, LAMA5, APOA4, CLTC, ARHGEF4, DCDC1, DICER1, ANKRD16, EXPH5, EIF4G3, PKDREJ, GOLM2, VAT1, SIPA1L1, IL6, IFNG, FAS, SPINT1, CCNB3, ARHGAP42, ITGA8, EVPL, ITGB8, ARF4, MMP8, ZNF618, MYH2, PRSS1, MIA3, CCDC15, FAT3, NDNF, TBC1D4, LALBA, ACTR1A, FCAMR, NEB, FGB, DNAJC3, MAN2B1, NDRG1, DNMT3A, DSC2, KIAA0232, PGLYRP1, FN1, SORT1, ADARB1, HFM1, AFP, PHLDB1, COL18A1, AMBP, DBF4, ARHGEF12, AGRN, APOA1, SERPINB1, SLC38A10, DOCK10, SEMA4A, RAB7A, PROM2, KIF15, C3, PRTN3, XRCC6, AKAP9, SYCP1, MAP3K19, IGF2R, SLA, PYGL, MYO18A, PRDX6, ATG2B, RPTN, TSHB, MCM2, HSPA13, LONP1, ZNF292, ABCA3, DNAH7, EZR, VIM, SCGB2A2, C6, NPC2, CNOT1, TPP1, BTD, CFAP221, PHF21A, IGLL1, GSN, SBF1, MICAL2, SREBF2, MACF1, CNGA1, QSOX1, ADAM10, BAZ1B, S100A12, PNPLA1, KRT5, SLC34A2, PLAT, LRRC49, ALDOA, BTC, MAPK8IP3, ZMYM4, SEC23IP, CLIP1, HMGB2, ETAA1, UBR4, FSIP2, KNG1, YWHAE, CXCL2, HSPA8, LEP, GALM, IL4, AMY2B, CRTAC1, KTN1, ADAM9, ZNF106, ZNF507, B2M, METTL2B, CPSF2, TKT, CDC42, GRP, PREX1, IGFBP1, GC, PCNX2, FCGR2B, PFN1, CCDC88A, ADAR, TCHP, KRI1, MIA2, PRL, LAP3, F13B, LTF, LRTM3, S100A8, HTRA1, CC2D2B, ELMO1, VTN, UGGT2, SUPT6H, TOGARAM1, RNF214, COL14A1, IDH1, NME1-NME2, PDGFA, AOC3, SEC23B, CST3, IGLL5, MPO, PNP, TGFA, CNTRL, RYR1, LCN9, HSP90B1, MMP9, ANAPC1, CEP63, CTSB, PRKDC, CEP250, BCHE, ZNF518A, EIF3C, LCP1, LRBA, CTSL, C9, SPIDR, RIDA, ATP6AP2, CABIN1, RNASE4, GTF3C1, ITSN1, MYH13, CEP83, RANBP6, PTPN7, CIB1, DMBT1, RYR3, ITFG1, ITIH1, ZNHIT6, TLR7, CLASP2, ATM, TMEM232, CSF3, SERPIND1, IL1R2, NOL8, MYO3A, HRG, HSPA1B, ZG16B, TTN, CD44, CXCL8, ALPL, ULK3, EMSY, GH1, KCTD9, CREG1, TF, NRAP, CEP120, CROCC, CELSR2, KRT14, TTR, XIRP2, CTSD, FRMPD3, CTSV, UBC, SPTA1, ARHGEF40, WDR72, ACTC1, PLIN3, PRORP, STAG3, CD14, DDR1, SYNE1, VPS8, C4BPA, SLC16A6, CTTNBP2, CEP152, FYB1, FETUB, CHD7, NECTIN2, NIPBL, CTSC, POLDIP3, HPSE, KRT6C, RAD54B, TGFB2, PITPNB, SLC3A2, ATP6AP1, PDXK, CIT, SERPINA1, POLE, PLEKHH1, PLCB3, FCGBP, CALCA, AZGP1, GRAMD1B, CFAP58, CD109, PTGDS, IL12A, APCS, BTBD9, CCDC40, DNAH8, EIF4G2, CFTR, GNAQ, TTBK2, LONP2, ALDH1L1, SPART, IL10, B4GALNT3, APOC3, BTN1A1, PHKA1, PATJ, IGF1, ACO1, CEP112, ABCA7, DORIP1, ABCG2, RNASE1, CSTB, S100A9, CTSA, HSP90AA1, LAMC2, KIF22, CNGB3, DNAH9, SERPINA10, MASP1, GOLGA4, ALDOC, ACSM2B, F2, LZTS2, ADIPOQ, TMSB4X, TEX15, CA6, FLNA, MRC1, BRCA2, FRY, HECTD1, POMC, TPI1, C1QTNF9, DNAH11, AOX1, C1R, IFT81, SIN3B, ARHGEF26, PDGFB, FOLR1, DVL1, ORM1, OSMR, CFB, KCTD4, EPHB6, MYO7B, DEFB4A, SACK1C, APOE, CLSPN, DNHD1, SDS, VPREB1, CCDC81, KRT4, EGF, TCN2, IGFBP3, DNAH2, ZFHX3, XDH, ADGB, CATSPERT, ZNF280D, PPL, PAEP, FHAD1, PLIN2, ITIH2, CFI, IGFBP2, C8B, GNRH1, PRSS22, CRISP2, SPATA31A3, ROS1, KRT10, HPX, ZNFX1, IL18BP, SFTPD, ZNF469, MUC15, SLK, MYH7B, ZC3H13, PLK2, LTV1, ATIC, LCN2, CSNK1A1, EPS8, SLIT1, PGM1, IFIH1, CHI3L2, NELL2, CSN2, NOS2, CD81, NMRAL1, PTPN23, TGFBI, ZFYVE9, VPS13C, PKM, MUC1, DYNC1H1, DZIP3, LARGE1, URB2, DST, COTL1, PGD, NSD2, A2M, TPR, CASP8AP2, IKBIP, LBP, FLT1, GDI2, MYO1D, ZNF804B, SPTBN1, LOC102723407, MCCC1, SLX4, SCGB1D2, AXDND1, NAMPT, C1S, PIGR, IGFBP4, USP24, PTAR1, DCBLD1, KRT15, YKT6, ITPR1, CFAP57, RAB11A, MAN1B1, SHQ1, TNS1, LAMC1, HUWE1, PPIB, PBRM1, PPIA, DPT, NUCB1, NET1, E2F8, SMG1

Column: pone.0139774.s005.xlsx-S4_Table-Unnamed_0
Caption: associated GO terms of proteins unique to sheep and cow whey are summarized in **S4**  Proteins unique to sheep milk whey associated with the top 15 biological process GO terms that are shared by both species.(XLSX)  Click here for additional data file
Genes (51): ANXA1, CD9, CFL1, FURIN, KRT1, C4B, ACSL1, LEPR, C1QC, KRT19, PRDX5, HSPA4, MASP2, AGT, LMAN1, HSPA1L, TNFAIP6, ARSA, TNFSF13, C1QB, PRDX1, LAMB2, ASAH1, ITGAL, ERO1A, C8A, NDST1, SMPD1, HSPA2, YWHAZ, PGLYRP2, CPE, SPCS3, PTX3, TLR4, PROS1, ANGPT1, CRP, LIFR, TIMP3, KRAS, TGFBR3, AZU1, HPRT1, RAC1, C1QA, LGALS3BP, CDH1, KLKB1, HLA-B, CTSG

Column: pone.0139774.s007.xlsx-S6_Table-Unnamed_0
Caption: GO terms of proteins common in whey of the two species are summarized in **S6 Table**  Proteins common in milk whey of the two species associated with the top 15 biological process GO terms that are shared by both species.(XLSX)  Click here for additional data file
Genes (87): MIA3, APOE, CFH, DMBT1, DDR1, ALPL, APOB, SERPINA1, ADIPOQ, FGG, SERPINF2, SORT1, LCAT, SFTPD, PLG, DSP, FGA, NME1-NME2, F9, LTF, C7, SERPING1, C8B, MASP1, THBS1, DNAJC3, GSN, KNG1, PEBP1, C1R, C5, FGB, C1S, PLIN2, C3, TF, SAA1, CD36, SDF4, C2, HSP90AA1, C9, TGFB2, ACTC1, LALBA, AHSG, HMGB2, CD14, FABP3, CALR, AOC3, B2M, HSPA8, MFGE8, SPP1, HSP90AB1, ADAM10, PGLYRP1, SERPINC1, HPX, FN1, ITIH4, CTSB, APOA4, C4A, GPI, CFD, CFB, C4BPA, CLU, FBP1, CST3, HSPA1B, IDH1, C6, PROC, SERPINA10, F2, HP, A2M, CCN1, B4GALT1, LBP, NECTIN2, CAMP, MPO, ATP6AP2

Column: pone.0139774.s006.xlsx-S5_Table-Unnamed_0
Caption: terms of proteins unique to sheep and cow whey are summarized in S4 and **S5**  Proteins unique to cow milk whey associated with the top 15 biological process GO terms that are shared by both species.(XLSX)  Click here for additional data file
Genes (82): GNAQ, ADAM9, CFTR, DEFB4A, IL18BP, RYR1, CTTNBP2, NCLN, OXT, MBL2, IL12A, PLAT, IFNG, APOH, MYH10, PTHLH, IL1B, CASP1, BRCA2, CD5, EEF1E1, TGFB1, ORM1, APCS, LONP2, IGFBP2, PRKDC, IGF1, MECOM, ANXA5, TNF, CFI, AOX1, S100A12, AFP, LEP, FGF2, DGKD, FAS, GNRH1, PPARD, PDGFA, SLC34A2, IGFBP1, IL4, S100A9, DICER1, IGF2, IL2, F11, NOS2, KDM3A, TLR7, PXK, SREBF2, F13B, SETD2, CXCL2, NFKB1, ADCY10, BCHE, S100A8, IFIH1, PDGFB, TSHB, SERPIND1, EPS8, CD44, CD5L, MYH2, PNP, CTSC, IL6, OSMR, IGFBP4, ALDOC, COTL1, GHRH, IL10, ENPP1, INS, GH1
